Gene lists read by software from the paper's tables and supplementary files (Rummagene). Names were converted to human gene symbols, whatever the organism studied; row order is not kept.

Genes (15): IKBKG, IL17A, IL17RA, RBCK1, RNF31, TAB1, TAB2, TAB3, TANK, TAX1BP1, TBK1, TNFAIP3, TRAF2, TRAF3IP2, TRAF6
Column: EMBJ-39-e104202-s004.xlsx-Sheet_1_-_Identified_proteins-Common_names_used_in_this_study; EMBJ-39-e104202-s006.xlsx-Sheet_1_-_Identified_proteins-Common_names_used_in_this_study
Caption: we compared the composition of IL‐17RSC in WT and TBK1/IKKε DKO cells via MS (**Table EV3**)  Table EV3  Click here for additional data file

Genes (13): IKBKG, RBCK1, RNF31, TAB1, TAB2, TAB3, TANK, TAX1BP1, TBK1, TNFAIP3, TRAF2, TRAF3IP2, TRAF6
Column: EMBJ-39-e104202-s004.xlsx-Sheet_2_-_Norm_iBAQ_values-Common_protein_names_used_in_this_study; EMBJ-39-e104202-s006.xlsx-Sheet_2_-_Norm_iBAQ_values-Common_names_used_in_this_study
Caption: we compared the composition of IL‐17RSC in WT and TBK1/IKKε DKO cells via MS (**Table EV3**)  Table EV3  Click here for additional data file

Genes (6): IL17RA, TANK, TBK1, TNFAIP3, TRAF2, TRAF3IP2
Column: EMBJ-39-e104202-s007.xlsx-List_of_identified_phosphosites-Common_protein_names_used_in_this_study
Caption: at multiple sites, all of them being within the unstructured mid‐part (Fig 6A and **Table EV6**)  Table EV6  Click here for additional data file

Genes (10): IKBKG, IL17A, IL17RA, TANK, TAX1BP1, TBK1, TNFAIP3, TRAF2, TRAF3IP2, TRAF6
Column: EMBJ-39-e104202-s005.xlsx-Sheet_1_-_WT_vs_Act1_KO-Common_protein_names_used_in_this_study; EMBJ-39-e104202-s005.xlsx-Table_2_-_TRAF6_WT_vs_C70A-Common_protein_names_used_in_this_study; EMBJ-39-e104202-s002.xlsx-Sheet_1_-_Identified_proteins-Common_protein_names_used_in_this_study
Caption: al, 2006; Qian et al, 2007, show completely disrupted IL‐17RSC formation (Fig 4A and **Table EV4**)  Table EV4  Click here for additional data file

Paper: PMC7459424
